Paper: PMC11993623
Source: Rummagene, which extracts columns of genes from supplementary tables. Genes are given as human symbols even where the study used another organism, and not in the table's order.

Column: 41598_2025_97784_MOESM2_ESM.docx-2-Gene
Genes (428): AADAC, ABCA10, ABCA6, ABCA8, ABCA9, ABCB5, ABCC9, ABCD2, ABI3BP, ACACB, ACKR4, ACSL1, ACSM5, ACVR1C, ADAM33, ADAMTS1, ADAMTS5, ADCYAP1R1, ADGRA2, ADGRD1, ADGRF5, ADH1A, ADH1B, ADH1C, ADH4, ADIPOQ, ADRA1A, ADRB2, AKAP12, AKR1C1, AKR1C2, ALDH1A1, ALDH1A2, ALDH1L1, ALDH3A1, ALPK3, ANGPT1, ANGPT4, ANGPTL1, ANGPTL2, ANGPTL5, ANGPTL7, ANGPTL8, ANK2, ANKRD53, ANTXR2, ANXA1, AOC3, APOB, AQP1, AQP7, ARHGAP20, ASPA, ATF3, ATOH8, AVPR2, BHMT2, BICC1, BMX, BNC2, BTNL9, C14orf180, C1QTNF7, C1QTNF9, C6, C7, C8orf88, CA4, CASQ2, CAV1, CAV2, CAVIN1, CAVIN2, CCDC3, CCDC69, CCDC80, CCL14, CCL16, CCN1, CD209, CD300LG, CD34, CD36, CDO1, CELF2, CES1, CFH, CHGA, CHGB, CHL1, CHRDL1, CHRNA9, CIDEA, CIDEC, CKM, CKMT2, CLEC3B, CLEC4G, CLMP, CMA1, CNN1, CNRIP1, COL14A1, COL6A6, CORO2B, COX7B2, CPA1, CPED1, CPLX2, CRHBP, CT83, CXCL12, CXCL2, CYP26B1, DCN, DDR2, DEFB132, DGAT2, DIPK2B, DLC1, DMGDH, DMRT2, DNASE1L3, DOCK11, DPP4, DPT, DSC1, DST, DTX1, DUSP1, EBF1, EBF2, EBF3, ECM2, EGR1, EGR2, EMCN, EMP1, ENPP2, EPAS1, EPB42, ERG, F10, F13A1, FABP4, FAM107A, FAM13A, FAM13C, FAM180A, FAM180B, FAM228A, FAM89A, FAT4, FBN1, FERMT2, FGF7, FGFBP2, FHL1, FHL5, FLRT2, FMO2, FOS, FOSB, FOXO1, FREM1, FRMD1, FSTL1, FXYD1, FZD4, G0S2, GAGE1, GAGE2A, GALNT15, GAS7, GDF10, GGTA1, GIMAP8, GIPC2, GLP2R, GLYAT, GNAL, GNG11, GNG2, GOLGA8M, GPAM, GPBAR1, GPD1, GPIHBP1, GPR146, GPR34, GPRASP1, GPX3, GSN, GSTM5, GYG2, GYS2, HAS3, HBA2, HBB, HCAR2, HEPACAM, HMCN1, HMCN2, HSD11B1, HSD17B13, HSPB6, HSPB7, HYCC1, IGF1, IGFBP6, IGSF10, IHO1, IL33, IL6, INMT, ISM1, ITGA7, ITIH5, JAM2, KCNIP2, KCTD12, KIAA0408, KL, KLB, KLF4, KLHL1, KLHL29, KLHL31, KLHL33, KLHL4, KPLCE, LAMA2, LDB2, LEP, LEPR, LGALS12, LHCGR, LHFPL6, LILRB5, LIPE, LMOD1, LPL, LRCH2, LRP1, LRRC2, LRRC70, LRRN4CL, LRRTM2, LVRN, LYVE1, MAB21L1, MAMDC2, MAP1LC3C, MAP7D3, MASP1, MEDAG, MEOX1, MEOX2, MFAP4, MFAP5, MGARP, MICU3, MMD, MME, MMP19, MMP27, MMP28, MMRN1, MMRN2, MRAP, MRGPRF, MRGPRX2, MSRB3, MUC2, MYCT1, MYH1, MYH11, MYH2, MYL2, MYLK, MYOC, MYOCD, MYOM1, MYZAP, NAALAD2, NDN, NEXN, NIPSNAP3B, NKAPL, NMUR1, NNAT, NOBOX, NPR1, NR4A3, NWD2, OGN, OLFML1, OMD, OXTR, PALM2AKAP2, PALMD, PAMR1, PAPPA2, PCDH18, PCK1, PCOLCE2, PCSK1, PCSK5, PDE1B, PDE2A, PDE3B, PDGFD, PDGFRL, PDK4, PDZD2, PEAR1, PGAP4, PGM5, PI16, PID1, PKHD1L1, PLAC9, PLIN1, PLIN4, PLPP3, PLSCR4, PLXNA4, PODN, PPARG, PREX2, PRG4, PRKD1, PROS1, PRRG3, PRRT4, PTGFR, PTGIS, PTH1R, PTPRB, RASGRF2, RBMS3, RBP4, RDH5, RECK, REG1A, RUNDC3A, RUNX1T1, S1PR1, SCARA5, SCN3A, SCN4A, SCN4B, SCTR, SEMA3G, SERPINB11, SERPINF1, SERTM1, SERTM2, SEZ6, SGK2, SH3D19, SHE, SIK2, SLC16A7, SLC17A7, SLC19A3, SLC1A7, SLC22A3, SLC2A4, SLC7A10, SLCO1C1, SLIT2, SLIT3, SNAP25, SORBS1, SOX7, SPANXN1, SPARCL1, SPRR2B, SPRY1, SPRY2, SPX, SRPX, STAB2, STARD9, SVEP1, SYNE3, SYNPO, SYP, TACC1, TAL1, TBX15, TCEAL7, TEK, TGFBR2, TIMP4, TLL1, TMEM100, TMEM132C, TMEM220, TMEM252, TMEM255A, TMEM273, TMEM37, TNMD, TNNT3, TNS1, TNXB, TPTE, TRARG1, TRDN, TRHDE, TRPM3, TSHZ2, TSPAN7, TWIST2, UNC13A, VEGFD, VGLL3, VSTM4, VWF, XG, XKR7, XPNPEP2, ZEB2, ZFP36, ZFPM2, ZNF366
